Gene lists read by software from the paper's tables and supplementary files (Rummagene). Names were converted to human gene symbols, whatever the organism studied; row order is not kept.

Genes (6): DLX3, KRTAP3-2, PSMD3, GC, FBXO47, EGLN3
Column: 12864_2023_9497_MOESM8_ESM.xlsx-8-breakpoint-enrichment-Unnamed_7
Caption: of the complex SVs enriched in the chr17: 39 Mb-40 Mb tile (p = 5.**8**)  Additional file 8: Table 8. Breakpoints enrichment tile

Paper: PMC10334641
